Paper: PMC12142237
Gene lists read by software from the paper's tables and supplementary files (Rummagene). Names were converted to human gene symbols, whatever the organism studied; row order is not kept.

Column: 104076.nxml-Table_1-M6A_modified_mRNAs
Genes (7): CCN1, KIF26B, LDHA, RAD51AP1, SLC2A1, TRAF5, YPEL5
